Paper: PMC12344775
Source: Rummagene, which extracts columns of genes from supplementary tables. Genes are given as human symbols even where the study used another organism, and not in the table's order.

Column: ci5c00604.nxml-1-target; ci5c00604_si_001.pdf-1-Unnamed_0
Genes (5): MCL1, BACE1, MAPK8, CDK2, PTPN1
